Paper: PMC10175918
Source: Rummagene, which extracts columns of genes from supplementary tables. Genes are given as human symbols even where the study used another organism, and not in the table's order.

Column: 42003_2023_4888_MOESM3_ESM.xlsx-Fig_1-Unnamed_1
Caption: We screened anti-COVID-**1**  Supplementary Data 1
Genes (44): ACKR3, ADCYAP1, ADORA1, ADORA2A, ADORA2B, ADORA3, ADRB2, ADRB3, AGTR1, AGTR2, APLNR, BRS3, C3AR1, C5AR1, CALCR, CALCRL, CASR, CCKAR, CCKBR, CCR1, CCR10, CCR2, CCR3, CCR4, CCR5, CCR6, CCR7, CCR8, CCR9, CCRL2, CMKLR1, CNR1, CNR2, CRHR1, CRHR2, CX3CR1, CXCR1, CXCR2, CXCR3, CXCR4, CXCR5, CXCR6, CYSLTR2, PLEKHM1

Column: 42003_2023_4888_MOESM3_ESM.xlsx-Fig_1-Unnamed_2
Caption: We screened anti-COVID-**1**  Supplementary Data 1
Genes (44): ACKR1, ADGRA1, ADGRA2, ADGRF1, ADGRF3, ADGRF4, ADGRF5, ADGRG5, ADGRL4, CMKLR2, DIO2, DIO3, EDNRA, EDNRB, F2R, F2RL1, F2RL2, F2RL3, FFAR4, FPR1, FPR2, FPR3, FSHR, FZD4, GABBR1, GALR1, GALR3, GCGR, GHRHR, GHSR, GIPR, GLP1R, GLP2R, GNRHR, GPER1, GPR101, GPR119, GPR12, GPR132, GPR183, HCAR2, MAB21L3, PTGER1, PTGER4

Column: 42003_2023_4888_MOESM3_ESM.xlsx-Fig_1-Unnamed_3
Caption: We screened anti-COVID-**1**  Supplementary Data 1
Genes (56): ACKR5, ADGRA3, ADGRD1, ADGRD2, ADGRG1, ADGRG2, ADGRG6, GPR135, GPR139, GPR141, GPR142, GPR143, GPR146, GPR148, GPR149, GPR15, GPR150, GPR151, GPR152, GPR153, GPR156, GPR157, GPR158, GPR160, GPR161, GPR162, GPR171, GPR173, GPR174, GPR18, GPR19, GPR20, GPR21, GPR22, GPR25, GPR26, GPR27, GPR3, GPR31, GPR32, GPR33, GPR34, GPR35, GPR37, GPR37L1, GPR39, GPR4, GPR45, GPR50, GPR52, GPR55, GPR6, GPR61, GPR62, GPR63, GPR65

Column: 42003_2023_4888_MOESM3_ESM.xlsx-Fig_1-Unnamed_4
Caption: We screened anti-COVID-**1**  Supplementary Data 1
Genes (46): ADGRG3, C5AR2, GPR75, GPR78, GPR82, GPR83, GPR84, GPR85, GPR87, GPR88, GPRC5A, GPRC5B, GPRC5C, GPRC5D, GPRC6A, GRM1, GRM2, GRM4, GRM5, GRM6, GRM7, GRM8, GRPR, HCAR1, HCRTR1, HCRTR2, HTR2B, HTR4, KCNJ5, LGR5, LHCGR, LPAR1, LPAR2, LPAR4, LPAR5, LPAR6, LTB4R, MAS1, MAS1L, MC1R, MC2R, MC3R, MC4R, MC5R, MCHR1, RLN2

Column: 42003_2023_4888_MOESM3_ESM.xlsx-Fig_1-Unnamed_5
Caption: We screened anti-COVID-**1**  Supplementary Data 1
Genes (47): MCHR2, MLNR, MRGPRD, MRGPRE, MRGPRF, MRGPRG, MRGPRX1, MRGPRX2, MRGPRX3, MRGPRX4, NMBR, NMUR1, NMUR2, NPBWR1, NPBWR2, NPFFR1, NPFFR2, NPS, NPY1R, NPY2R, NPY4R, NPY5R, NTSR2, OPN1LW, OPN1MW, OPN3, OPN5, OPRD1, OPRK1, OPRL1, OPRM1, OR1G1, OR3A2, OR51E2, OXER1, OXGR1, OXTR, P2RY1, P2RY10, P2RY12, P2RY14, P2RY2, P2RY4, P2RY6, P2RY8, PTAFR, TAC1

Column: 42003_2023_4888_MOESM3_ESM.xlsx-Fig_1-Unnamed_6
Caption: We screened anti-COVID-**1**  Supplementary Data 1
Genes (48): PRLHR, PROK2, PROKR2, PTH1R, PTH2R, QRFP, RABGAP1, RAMP1, RGR, RXFP1, RXFP2, RXFP3, RXFP4, S1PR1, S1PR2, S1PR3, S1PR4, S1PR5, SCTR, SSTR1, SSTR2, SSTR3, SSTR4, SSTR5, SUCNR1, TAAR1, TAAR2, TAAR5, TAAR6, TAAR8, TAAR9, TAS2R1, TAS2R10, TAS2R13, TAS2R14, TAS2R16, TAS2R19, TAS2R5, TAS2R7, TAS2R8, TAS2R9, TBXA2R, TSHR, UTS2R, VIPR1, VIPR2, VN1R1, XCR1
